Source: Rummagene, which extracts columns of genes from supplementary tables. Genes are given as human symbols even where the study used another organism, and not in the table's order.

Genes (850): A4GALT, ABCC5, ABHD2, ABLIM2, ABLIM3, ACAA2, ACOT7, ACTN1, ACVR1, ADAM12, ADAM8, ADAMTS1, ADAMTS5, ADAMTS6, ADGRE3, ADGRF4, ADGRF5, AFAP1L2, AFG2B, AGER, AGPAT2, AGR3, AGRN, AK1, AKR1B10, AKR1C3, AKT1, ALDH1B1, ALDH3A1, ALKBH7, ALOX15B, ALPK3, AMIGO2, AMOT, ANGPTL4, ANKIB1, ANKRD13A, ANP32A, ANXA4, ANXA6, AP1S2, AP1S3, APBB2, APCDD1, APRT, AQP3, AQP4, AREG, ARFIP2, ARHGAP29, ARHGAP40, ARHGEF26, ARHGEF4, ARK2N, ARL10, ARL4C, ARL4D, ARL6IP5, ARMC3, ARVCF, ASS1, ATP10A, ATP11A, ATP5F1B, ATP5F1C, ATP5IF1, ATP5MC1, ATP5MC3, ATP5PD, ATRAID, BAAT, BAG1, BAHD1, BAMBI, BAX, BBC3, BCAS2, BCAT1, BCL2L1, BEAN1, BHLHE40, BICC1, BLOC1S2, BMP1, BMP2, BNIP5, BOK, BPGM, C12orf75, C1QTNF5, C1orf198, CACNB3, CACNG4, CADM1, CALD1, CALU, CAMK2N1, CAPN6, CARD11, CASP2, CBR1, CCBE1, CCDC112, CCDC30, CCDC68, CCDC69, CCDC9B, CCL2, CCND2, CCNG2, CD109, CD151, CD24, CD276, CD38, CDC42EP1, CDC50A, CDH2, CDH4, CDKL5, CDKN1A, CDKN2A, CDKN2B, CDR2L, CENPW, CENPX, CERCAM, CFAP221, CFAP90, CFAP96, CGB2, CGB3, CGB5, CGB8, CGN, CHCHD10, CHMP2B, CHPF, CHST3, CITED2, CKMT1A, CKMT1B, CLCA2, CLCF1, CLDN18, CLDN3, CLDN6, CLIC2, CLIC3, CLIC5, CLIC6, CMTM3, CNN1, COA3, COL18A1, COL1A1, COL22A1, COL4A1, COL4A2, COL4A3, COL4A4, COL5A1, COL6A1, COL6A2, COL9A2, COLEC11, COPG1, CORIN, CPA6, CPM, CPNE4, CPPED1, CRACDL, CRB3, CRCT1, CREB3, CREB3L2, CREB5, CRLF1, CRLS1, CSF2, CSRP1, CSRP2, CST6, CSTA, CTHRC1, CTSE, CTXN1, CXCL13, CXXC5, CYB5A, CYTH3, DAAM2, DBN1, DBNDD1, DCBLD2, DCDC2, DCLK1, DCLK2, DDA1, DDAH1, DDX60, DDX60L, DEFB1, DEPP1, DESI2, DHCR7, DNAJB9, DNAJC6, DNALI1, DOCK3, DPM3, DPP4, DPYSL2, DPYSL3, DRC4, DSC3, DSG2, DSG3, DTNA, DUSP10, DUSP8, DUT, DYSF, EBPL, ECH1, EDIL3, EFHD2, EGF, EID1, EIF3F, EIF3G, EIF5A, ELK3, EMB, EMP2, ENC1, ENO2, EPB41L3, EPCAM, EPHA10, EPHA4, EPHB2, EPSTI1, ERBB3, ERC2, ETS1, EVA1B, EXT1, F12, FADS1, FADS2, FADS3, FAM149A, FAM20C, FANK1, FAP, FARP1, FAT2, FBL, FBLN5, FBN2, FBP1, FBXL20, FBXW5, FGD6, FGF13, FGFBP1, FGFRL1, FILIP1L, FLNA, FLNC, FLVCR2, FN1, FNDC4, FNIP2, FOXJ1, FOXP4, FOXQ1, FRMD5, FSTL1, FSTL3, FUCA1, FURIN, FXYD3, FYB1, FYN, FZD2, GALK1, GALNT10, GAPDH, GAS6, GBP3, GDF15, GGCT, GGTLC1, GJA1, GJB5, GLI2, GLO1, GLS, GNAI2, GNG12, GOLM1, GPC4, GPC5, GPNMB, GPR132, GPR176, GPR78, GPRIN2, GPX2, GSN, GSTK1, GUCY1A1, H2AC19, H4C12, HABP2, HAS2, HES6, HHLA2, HKDC1, HMGA2, HMGN2, HNF1B, HNF4A, HNRNPA1L3, HOPX, HPCAL1, HRAS, HS3ST4, HSD17B10, ICAM1, IDS, IFI27, IFI44L, IFI6, IFITM3, IFNAR2, IFT57, IGF2, IGF2BP3, IGFBP6, IGFBP7, IGFL4, IL11, IL12RB1, IL15, IL1RN, IL23A, IL32, IMP3, IMPDH2, INF2, INHBA, INKA1, INPP4B, INSIG2, IRF6, ISG15, ISOC2, ITGAV, ITGB1BP1, ITGB6, ITGB8, ITPKA, JADE1, JAK1, KALRN, KCNH8, KCNK15, KCNS3, KDELR3, KDR, KIF13A, KIF3C, KLF12, KLF2, KPNA7, KRT14, KRT15, KRT16, KRT18, KRT19, KRT5, KRT6A, KRT6B, KRT6C, KRT7, KRT8, KRT80, LAMB3, LARGE1, LBH, LDHB, LFNG, LGALS7, LGALS7B, LGALS9, LGMN, LIF, LIMD1, LIMS2, LIPG, LLGL2, LMCD1, LMO3, LOXL1, LPCAT1, LPCAT4, LPIN2, LRATD2, LRP10, LRP2BP, LRRC8A, LRRIQ1, LRRN1, LRRN4, LSM2, LSM3, LTB, LTBP1, LY6D, LY6E, LYNX1-SLURP2, LYPD3, MAB21L4, MACC1, MAGI1, MAL2, MALL, MAP1B, MAP2, MARCHF2, MARCKSL1, MDH2, MDK, MDM2, MEF2C, MELTF, MEX3A, MFAP2, MFGE8, MGAT4B, MGLL, MICAL2, MISP, MLLT3, MMP13, MMP2, MMP23B, MMP28, MMP7, MPC2, MPP7, MPZL1, MRPL11, MRPL12, MRPL27, MRPL36, MRPL40, MRPL53, MRPS12, MRPS26, MSANTD3, MSLN, MUC3A, MX1, MXD4, MXRA8, MYADM, MYEF2, MYL9, MYLK, MYO16, MYO1B, MYO3B, MYO5B, MYO6, MYRF, NAA60, NANOS3, NAPSA, NAV2, NBDY, NBEAL2, NCBP2AS2, NCEH1, NCF2, NCMAP, NDUFA8, NDUFB11, NDUFB5, NDUFB6, NDUFB9, NECTIN1, NEDD9, NEU1, NEURL1B, NEXN, NHERF1, NHERF2, NICOL1, NINJ1, NIP7, NKAIN4, NME1, NMU, NOB1, NOG, NOP16, NOTCH1, NOTCH2, NOX4, NPM3, NPTXR, NR3C2, NREP, NRG3, NRK, NTM, NTN4, NUB1, NUDC, NUDT8, OCIAD2, ODC1, OR2I1, ORAI2, OSBPL3, OSGIN2, P3H2, PALLD, PALM3, PAM, PARP14, PBXIP1, PCP4, PCSK1N, PDE9A, PDGFA, PDGFB, PDLIM3, PDLIM7, PDXK, PDZK1IP1, PEG10, PENK, PERP, PGBD5, PGCKA1, PGM2L1, PHACTR3, PHETA1, PIH1D1, PIM1, PITPNM2, PKHD1, PKIB, PKIG, PKP1, PLCD1, PLD5, PLEKHG1, PLEKHO1, PLLP, PLSCR3, PLXNA3, PMEPA1, PNKD, PNMA1, PNPLA2, PODXL, PODXL2, POLR1D, PON2, PPARD, PPP1R14B, PPP1R18, PPP1R9A, PRAG1, PRDX5, PRDX6, PRKCZ, PRMT1, PRMT6, PRODH, PROM2, PROS1, PRR15L, PRR36, PRSS1, PRSS2, PTCHD4, PTGFRN, PTGS2, PTHLH, PTP4A3, PTPA, PTPRE, PTTG1IP, PXDC1, PXDN, PYCARD, QPCT, QSOX1, RAB11FIP1, RAB20, RAB27B, RAB38, RAB5B, RABAC1, RAI14, RAMP1, RANBP1, RAP1GAP2, RASEF, RASGRF2, RASGRP1, RASGRP3, RASSF2, RASSF4, RCAN1, RCAN2, RCAN3, RECK, REX1BD, REXO2, RFK, RGL1, RGL3, RHOBTB1, RHOBTB2, RHOV, RIN1, RIPK2, RIPOR1, RNASE1, RND1, RNF144A, RNF152, ROS1, RPL22L1, RPS6KA2, RRAD, RRAS, RRM2B, RSAD2, RSL1D1, RSL24D1, RTRAF, S100A14, S100A2, S100A8, SACK1A, SACS, SAMD4A, SAMD9L, SBK1, SC5D, SCD5, SCG5, SCN9A, SCO1, SCTR, SDC3, SECISBP2L, SEL1L3, SELENOM, SEMA7A, SERINC2, SERPINB1, SERPINB13, SERPINB4, SERPINB5, SERTAD4, SESN1, SEZ6L2, SFTA2, SFTPC, SFXN3, SGCA, SH3PXD2A, SHANK2, SHC3, SHISA4, SHISAL1, SHROOM3, SKIL, SLC12A7, SLC1A1, SLC22A3, SLC22A31, SLC25A3, SLC25A5, SLC27A4, SLC29A1, SLC2A1, SLC30A4, SLC34A2, SLC35F1, SLC35F3, SLC39A10, SLC44A4, SLC9C1, SLCO2A1, SLCO5A1, SMAD7, SMIM14, SMIM22, SMIM26, SMOC1, SMPDL3B, SMURF2, SNRPD1, SNX24, SNX25, SNX7, SOAT2, SORBS2, SOX11, SOX4, SOX7, SPARC, SPDEF, SPINK1, SPINT1, SPNS2, SPOCD1, SPOCK2, SPOPL, SPRY4, SPTBN1, SQLE, SRD5A3, SRGAP2C, SS18L2, SSBP1, STK32A, STK33, STK38L, STON2, STX2, SULF2, SUSD2, SUSD4, SVBP, SYCE1L, SYCP1, SYNGR2, SYPL1, SYT1, SYT14, SYT17, SYT8, SYTL1, TANC2, TCIM, TEAD2, TES, TESC, TGFB2, TGFBI, TGFBR1, THBD, THBS1, THSD7A, TIMM9, TIMP2, TJP2, TLE2, TM4SF1, TM7SF2, TMC7, TMCC1, TMEM125, TMEM132D, TMEM163, TMEM217, TMEM233, TMEM50A, TMEM51, TMEM59L, TMEM63B, TMEM65, TMEM79, TMEM92, TMEM98, TMPRSS2, TNF, TNFRSF11B, TNIP1, TNNC1, TNNC2, TOMM22, TOP6BL, TOX, TP53I11, TP53I3, TP53INP1, TP63, TPM1, TRABD2B, TRAF1, TRAM1, TRAPPC2L, TREM1, TRERF1, TRIM29, TRIM36, TRIM7, TRNP1, TSPAN13, TSPAN15, TSPAN3, TSPAN5, TSPAN6, TTYH3, TUBA1A, TUBB2B, TUFM, UCP2, UGT2B7, UNC5B, UNC5CL, UQCC2, UQCRFS1, USP6NL, VASN, VAT1, VCAN, VDAC2, VGLL3, VSIG10L, VSNL1, VSTM2L, VWA1, WDR1, WFS1, WNT7A, WWC2, XKR4, YIPF3, YPEL2, ZDHHC18, ZDHHC21, ZMAT3, ZNF385A, ZNF69, ZPLD1
Column: 41588_2023_1523_MOESM6_ESM.csv--Unnamed_0; 41588_2023_1523_MOESM6_ESM.csv--gene_name
Caption: While the study describing KRT5+KRT17hi basal cells highlighted their transcriptional similarity to basaloid cells**4**  Differential expression analysis results for comparison of Basaloid and KRT17hi aberrant basal cells in the IPF dataset. Differential expression analysis was performed using the edgeR quasi-likelihood test65 using the implementation in the R package glmGamPoi65, using 1% Benjamini–Hochberg FDR as the threshold for significance

Paper: PMC10632138
